Paper: PMC12809948
Gene lists read by software from the paper's tables and supplementary files (Rummagene). Names were converted to human gene symbols, whatever the organism studied; row order is not kept.

Column: 13293_2025_Article_781.nxml-Table_2-Ensembl_ID; 13293_2025_Article_781.nxml-Table_2-Genename
Genes (32): CHSY3, NID2, PTPN13, SGK2, PCOLCE, GDF7, CP, ADAMTS12, OAF, COL6A3, ELOVL6, UNC5C, CDH13, GPC6, ROBO1, VCAN, SLC26A6, TRIL, ITGA1, PLCL1, KCNK6, UBXN10, PXDN, DNAJB5, ASRGL1, NRXN3, KREMEN1, ANK2, OLFML1, DBN1, IGFBP7, TMEM150C
